Paper: PMC8743941
Source: Rummagene, which extracts columns of genes from supplementary tables. Genes are given as human symbols even where the study used another organism, and not in the table's order.

Column: sj-xlsx-2-iji-10.1177_20587384211063962.xlsx-Sheet1-PIM1
Caption: sj-xlsx-2-iji-10.1177_20587384211063962 – Supplemental Material for Research on the mechanisms of taraxerol for the treatment of gastric cancer effect based on network pharmacology  Click here for additional data file
Genes (185): ABL1, ADAM17, ADH1B, ADH1C, ADH5, ADK, AKR1B1, AKR1C1, AKR1C3, ALB, ALDH2, ANXA5, AR, AURKA, BCAT2, BCHE, BCL2L1, BIRC7, BLVRB, BMP2, CA1, CA2, CASP1, CASP3, CASP7, CBR1, CCNA2, CD1A, CDK2, CES1, CFD, CHEK1, CHIT1, CMA1, CRABP2, CSK, CTNNA1, CTSB, CTSF, CTSK, CTSS, CYP2C8, CYP2C9, DCK, DHFR, DHODH, DPEP1, DPP4, DUSP6, EGFR, EIF4E, ELANE, EPHB4, EPHX2, ERBB4, ESR1, ESR2, ESRRA, ESRRG, F10, F2, F7, FABP3, FABP5, FABP6, FECH, FGFR1, FGFR2, FKBP1A, FKBP1B, GART, GC, GCK, GLO1, GM2A, GRB2, GSK3B, GSR, GSTA1, GSTM1, GSTP1, GSTT2B, HCK, HDAC8, HMGCR, HMOX1, HNMT, HSD11B1, HSD17B1, HSP90AA1, HSP90AB1, HSPA8, IGF1R, IL2, INSR, ITGAL, ITK, JAK2, JAK3, KDR, KIF11, KIT, LCK, LCN2, LSS, LTA4H, MAOA, MAOB, MAP2K1, MAPK1, MAPK10, MAPK14, MAPK8, MAPKAPK2, MDM2, MET, MME, MMP12, MMP13, MMP2, MMP3, MMP8, MTAP, MTHFD1, NOS3, NQO1, NR1H2, NR1H3, NR1H4, NR1I2, NR1I3, NR3C1, NR3C2, PARP1, PDE3B, PDE4D, PDE5A, PDK2, PDPK1, PGF, PGR, PIK3CG, PIK3R1, PLA2G10, PLA2G2A, PNMT, PPARA, PPARD, PPARG, PPP1CC, PPP5C, PRKCQ, PROCR, PSAP, PTPN1, PTPN11, RARA, RARB, RARG, RBP4, REN, RORA, RXRA, RXRB, S100A9, SEC14L2, SERPINA1, SHBG, SOD2, SORD, SRC, SULT2A1, SYK, TEK, TGFB2, TGFBR1, TGM3, THRA, THRB, TRAPPC3, TTR, TYMS, VDR, XIAP, ZAP70
